Gene lists read by software from the paper's tables and supplementary files (Rummagene). Names were converted to human gene symbols, whatever the organism studied; row order is not kept.

Genes (20): AKT1, BRAF, BRCA1, BRCA2, CDK12, CDKN2A, ERBB2, ESR1, FGFR1, FGFR2, FGFR3, KRAS, MET, MTOR, NF1, NTRK1, NTRK2, NTRK3, PIK3CA, PTEN
Column: ijmm-55-01-05447.nxml-Table_I-Genes

Paper: PMC11537269
